Paper: PMC3314176
Source: Rummagene, which extracts columns of genes from supplementary tables. Genes are given as human symbols even where the study used another organism, and not in the table's order.

Column: mp201110a.nxml--Gene
Caption: genes associated with significantly enriched functions each in the BP, CC and MP analyses (**Table 5**)  Autism CNV genes implicated in significant functional processes in both the discovery and replication cohortsDOC2AERBB4GRIN2AGRIN2CGRM7KCNMA1NRXN1NRXN3PARK2SYN3UNC13AUTRN
Genes (8): ASTN2, AUTS2, CNTN4, CNTNAP2, DISC1, NRXN1, PRKN, SUMF1

Column: mp201110a.nxml--Replicated_biological_process_genesa_b
Genes (19): CALCR, CDH13, CNTN4, CNTN6, CTNND2, GRIN2A, ICA1, IMMP2L, KCNE1, MYOM2, NCAM2, NRXN1, PCSK6, PRKN, PTPRD, RAF1, RCAN1, SDK1, SNTG2

Column: mp201110a.nxml--Replicated_cellular_component_genesc
Genes (5): GRIN2A, NRXN1, PRKN, SGCZ, SNTG2

Column: mp201110a.nxml--Replicated_mouse_phenotype_genesd
Genes (5): CTNND2, GRIN2A, NRXN1, PRKN, PTPRD

Column: mp201110a.nxml--Genes_implicated_in_all_functional_typese
Genes (12): DOC2A, ERBB4, GRIN2A, GRIN2C, GRM7, KCNMA1, NRXN1, NRXN3, PRKN, SYN3, UNC13A, UTRN
